Paper: PMC5150979
Gene lists read by software from the paper's tables and supplementary files (Rummagene). Names were converted to human gene symbols, whatever the organism studied; row order is not kept.

Column: srep38932.nxml--Candidate_gene
Caption: genes (ASIP, KITLG, MSANTD1, HTT, GNA11, and DST) that were specific to Taihang black (**Table 3**)  Overlapped genes that identified by both ZHp and di for different goat breedsTaihang BlackASIPKITLGMSANTD1, HTTGNA11OSTM1Guizhou SmallTBX15DGCR8CDC25ARDH16Inner Mongolian CashmereLHX2FGF9WNT2MC1RFGF5Tibetan goatCDK2SOCS2NOXA1ENPEP
Genes (17): ASIP, CDC25A, CDK2, DGCR8, ENPEP, FGF5, FGF9, GNA11, KITLG, LHX2, MC1R, NOXA1, OSTM1, RDH16, SOCS2, TBX15, WNT2

Column: srep38932-s2.xls-Taihang_Black-Genes
Caption: Supplementary Dataset 1
Genes (57): AHCYL1, ANPEP, ARL8A, ART1, ASIP, BCL9L, BIRC6, CEP120, CERT1, CSF1, CXCR5, EYA2, FAM234A, FGF5, GLIS3, GNA11, HIF1AN, HMGCR, IL31, INTS8, KIF1B, KITLG, LEF1, LMOD1, LMX1B, LRP1, MC1R, MITF, MYO1A, MYO9A, NAMPT, NUP98, OSM, OSTM1, PRKCZ, PRODH, PRR12, PURA, RABGAP1, RDH16, RILPL1, RRM1, SCAPER, SENP8, SHOX2, SLC17A5, SOX2, SPAG17, STK3, SYNGR1, TAB1, TNKS, TP53INP1, YIPF4, YY1, ZFHX3, ZMYND8

Column: srep38932-s2.xls-Guizhou_Small-Genes
Caption: Supplementary Dataset 1
Genes (38): ARL8A, ASB16, ASH1L, ATP12A, BIRC6, BPIFB4, CDC25A, CPAP, DGCR8, ELF2, ERICH1, FAM185A, FOSL2, KIT, LMOD1, MC2R, MC5R, MTMR6, MTOR, MYCBP2, NECTIN3, NIPAL2, POLN, POP1, PTPN7, PURA, RCN3, RDH16, RIOK3, RNF175, RRAS, SACK1F, STIM1, TBX15, TLR2, TMEM131L, YIPF4, YTHDF1

Column: srep38932-s2.xls-IM_Cashmre-Genes
Caption: Supplementary Dataset 1
Genes (44): ABCA3, AHCYL1, ALX3, ANO6, ARG1, ARL8A, BCL9L, CFAP36, CLGN, CSF1, E4F1, FGF5, FGF9, HINT3, HMGCR, IL31, JARID2, KIF15, KIT, LHX2, LIME1, LMOD1, MC1R, MCM3AP, MED23, NRG2, OXTR, PAFAH1B1, PAK1, PKIA, PLEKHF2, PNLIPRP2, PNPT1, PPP4R3B, PURA, RRM1, SCOC, SLC17A5, STK3, TFRC, TMBIM4, TNKS, WNT2, ZC2HC1A

Column: srep38932-s2.xls-Tibetan_goat-Candidate_genes
Caption: Supplementary Dataset 1
Genes (33): ADORA2A, AK9, ATP12A, CACNA1D, CDK2, CEP192, CSF1, DSG2, ENG, ENPEP, FGF5, GLDC, GNB1, HBB, HMOX2, JARID2, KITLG, MC1R, NOXA1, NUP93, PIK3C2A, POLN, POLR3B, RHOG, RIOK3, RYR3, SENP8, SLC33A1, SNTB2, SOCS2, SOX2, STK3, WNK1
